Paper: PMC11226584
Gene lists read by software from the paper's tables and supplementary files (Rummagene). Names were converted to human gene symbols, whatever the organism studied; row order is not kept.

Column: 11357_2024_1112_MOESM1_ESM.docx-2-Pval
Genes (33): ADAMTSL2, TNFSF15, RBL2, MFAP4, WFDC1, DNAJB9, SMOC1, ITIH3, CCL14, NPPB, RSPO1, TAGLN, EGFR, PRKG1, STC1, GLUL, SRSF6, SVEP1, PTN, PPY, KIT, THBS2, POSTN, EWSR1, ANGPT2, EPHA10, GAS1, HSPA1B, TRA2B, ASB9, GDF15, MMP7, CLSTN3

Column: 11357_2024_1112_MOESM1_ESM.docx-3-Pval
Genes (14): SVEP1, GDF15, FGL1, ITIH3, ENPP5, EDA2R, SMURF2, MMP10, F7, PEF1, CFP, RBL2, EGFR, VSIG10
